Paper: PMC9898761
Gene lists read by software from the paper's tables and supplementary files (Rummagene). Names were converted to human gene symbols, whatever the organism studied; row order is not kept.

Column: main.nxml--Gene
Caption: relative abundance was expressed as 2−ΔCt. The specific oligonucleotide primers used are listed in **Table 2**  List of Real-Time Polymerase Chain Reaction PrimersTNFAIP6CDH1CD44IL6HAS1HAS2ITGA2ITGA2BITGA4PTK2BSNAI1TNFalphaGAPDHACTA2FUT8ITGA3ITGALITGB7NEDD9MMP9MMP13MMP19MMP25LGR5VIMENTIN
Genes (23): ITGB7 MMP9 IL6 FUT8 NEDD9 CDH1 MMP25 PTK2B TNFAIP6 CD44 ITGAL LGR5 SNAI1 HAS2 MMP19 MMP13 HAS1 ITGA3 ACTA2 GAPDH ITGA2 ITGA4 ITGA2B
